Paper: PMC6055345
Source: Rummagene, which extracts columns of genes from supplementary tables. Genes are given as human symbols even where the study used another organism, and not in the table's order.

Column: 12933_2018_Article_748.nxml--Gene
Caption: their signalling pathways, which were specifically evaluated in HUVECs from DIANA-TarBase v8.0 [37] (Table **2**)  Experimentally validated miRNA:mRNA targets in HUVECsCSTBEIF5IQGAP1KLF7MAPRE1MARCKSL1MCAMMDN1PWP1RHOBSNAP29SNN*TNFRSF10BZBTB38ZFYVE20 (also RBSN)
Genes (13): ZBTB38, KLF7, MCAM, MARCKSL1, MDN1, MAPRE1, CSTB, TNFRSF10B, RHOB, IQGAP1, EIF5, SNAP29, PWP1
